Gene lists read by software from the paper's tables and supplementary files (Rummagene). Names were converted to human gene symbols, whatever the organism studied; row order is not kept.

Genes (470): DVL3, NOSIP, R3HDM1, NUP98, PRMT1, RECQL, PRKRA, RPL6, RBM20, YBX3, PABPC1, DDX19B, TNRC6A, LARP4B, DYRK3, GPBP1, SMG7, LSM5, CELF1, RPS24, FAM120C, PAN2, HNRNPF, HNRNPL, EIF4A1, CPEB1, KIF1B, FUBP3, GEMIN5, CNOT1, KPNB1, DEF6, CDV3, HNRNPC, PUM2, ZC3H11A, G3BP1, MAVS, CDC37, STRAP, BYSL, RC3H1, BCCIP, ULK1, SERPINE1, EIF4G3, CNOT12, LUZP1, CCN1, IPO8, ADAR, HNRNPA1, SRPK1, TRAPPC9, FMR1, FBL, EDC3, XRN2, APOBEC3F, RPL7, NONO, HABP4, SEC16A, FAM120A, DNAJA1, ZFP36, MEX3B, SAMD4A, POC1B, RBM42, RPS10, FUS, RPS6, H4C1, DDX3Y, DAZAP1, ZCCHC3, EIF3I, ZFP36L1, AGO3, PDX1, YARS1, DDX17, SAFB2, RPTOR, CPEB4, WDR62, USP16, CCHCR1, PEG10, TRMT61A, SRSF9, YBX1, DIS3L, RPS20, YWHAG, ZNF598, NCOA3, NKRF, RTCB, ATXN2, AKAP9, IBTK, RNASET2, RPS6KB1, UPF3B, ATXN2L, TRIP6, MSI2, METAP2, SEC24A, EIF4ENIF1, ELAVL2, ZFR, NRG2, CALR, CCDC124, CTIF, GPBP1L1, NOL12, PARP15, RBM25, HELZ, SRSF7, RBFOX2, HDLBP, HNRNPDL, XRN1, DHX33, PARG, RBM14, YTHDF3, FUBP1, N4BP2, USP10, EIF4A3, LSM3, TRAPPC2, HNRNPAB, HNRNPA3, UPF1, LSM2, FASTK, HNRNPA2B1, DAZAP2, SPATS2L, MAP1LC3A, EIF4H, TUT4, FNDC3B, CNOT3, YTHDC2, RPS19, ANG, CNOT8, TLN1, YTHDF2, MTOR, PARK7, MYO5A, CNOT7, OGG1, HAX1, HSPB1, PARP12, PAX1, RACK1, NUP205, CD24, DNAJC7, TUT7, IGF2BP3, DZIP3, LSM14B, BOLL, TIA1, EWSR1, SRP9, SPATS2, ANKHD1, TRIM25, RPS11, SNRNP200, RNF214, HTT, PTBP3, IFIH1, MBNL1, CNOT11, PIWIL4, PTBP1, PARP14, KPNA2, EIF4G2, EPRS1, DZIP1, KHSRP, TSLIG3A, DHX36, PCBP2, IPO7, EIF4A2, MSI1, PNPT1, CNOT4, STAU2, HNRNPK, GLE1, CEP85, SRSF3, RC3H2, ASCC3, UBAP2L, IGF2BP1, CNOT6, EIF5A, DAZL, ELAVL1, FAM193A, SRSF5, LARP1B, SCAPER, HNRNPU, CSNK1D, TRAPPC8, KHDRBS1, SRSF1, DCP1B, BICC1, MARS1, PABPC4L, YTHDF1, EIF3C, ZBP1, SUGP2, EIF3H, UPF2, TTC17, NBDY, TRAPPC5, LIN28A, RCC2, RPS6KB2, HNRNPR, RPS3, LSM14A, SMG6, DHX57, PABPC4, EIF3B, PATL1, EIF3L, RPL23A, ASCC1, EIF3A, RPS6KA3, TIAL1, DCP1A, ANKRD17, EIF4G1, TRMT6, TARDBP, QKI, SMAP2, NPM1, HNRNPH1, EDC4, HSPB8, ZNFX1, EIF3E, MKRN2, RBMS1, STAU1, ALG13, AQR, HNRNPM, THOC2, MYO19, RBM17, SFPQ, RPL4, AGO2, DDX3X, PKP1, ADD1, OTUD4, HSPD1, CNOT9, SEC23A, SRP68, DDX21, PCBP1, RPS3A, HNRNPUL1, UBAP2, DKC1, EIF4E, CCAR1, EIF2AK2, CNOT6L, MEX3D, CNOT10, CAPRIN1, THOC5, SEC24C, RBM47, TRIP4, SEC24B, HNRNPD, ANXA11, TRAF2, TRA2B, DHX30, MARF1, GRSF1, AGO1, MAGED1, LSM12, IGF2BP2, RBM4, FXR1, TAF15, CEP192, ATAD3A, DROSHA, LARP4, EIF4E2, R3HDM2, UTP18, ZCCHC14, TRAF3IP2, EIF2A, EIF4B, LSM6, FXR2, MACO1, TRAPPC1, ABCF1, NAP1L1, LSM4, MBNL2, DNAJB1, SECISBP2, OASL, AGO4, STIP1, RPS2, HSPBP1, SYK, HDAC6, PRRC2B, PDCD6, SMN1, TNKS, TNPO2, CDK4, GCN1, RTRAF, ILF3, MRPS5, BAG3, KPNA1, ILF2, RBMS2, OBI1, TRDMT1, SMPX, UBQLN2, PUM1, ZC3H7B, CNOT2, TDRD3, NUDT21, PURB, PXDNL, SMG5, SERBP1, EIF3D, SEC24D, LSM1, VCP, PKP3, RALY, CELF2, DNAJC21, NUP153, TMEM131, PQBP1, G3BP2, RNASEL, RBM15, PRRC2C, DUSP12, APOBEC3G, IPPK, PPP1R8, PAN3, AHSA1, DHX9, TRIM56, TDRD7, XPO1, RO60, CDK1, CIRBP, SF1, PAK4, RBMX, NUP62, RBM3, PSPC1, MEX3C, SRP14, PFN1, MOV10, MATR3, TNRC6B, DCP2, CD274, ENDOV, MEX3A, EIF4E3, INVS, EIF3J, SMCR8, PRRC2A, ZC3HAV1, SND1, YLPM1, OAS2, SYNCRIP, NOLC1, CASC3, TNRC6C, NELFE, SLBP, GIGYF2, ZCCHC2, ALYREF, KARS1, KPNA3, DDX6, HNRNPA0, TSC2, PARN, OARD1, RIGI, ZC3H7A, LIN28B, EIF3G, DDX50, MCRIP1, LARP1, POM121, SAMD4B, GARRE1, MCRIP2, LSM7, SOD1, DDX1, NFX1, TOP3B, RAN, TXN, SPAG5, CSDE1, TNPO1, MAPT, NUFIP2, TRAPPC3
Column: pwae057_suppl_supplementary_table_s1.xlsx-Sheet1-Gene_name_of_stress_granule_components_from_RNA_Granule_Database_in_tier_1

Genes (407): SRSF9, NCOR2, ACP1, ACTR3, CAV1, ETF1, SAAL1, PAPSS2, ZNF207, MORF4L1, LUC7L3, DHX15, SF3B5, EIF3G, GTF2B, RBM12, THRAP3, SART3, MTAP, WTAP, PSPC1, BUB3, MTREX, U2SURP, TAGLN2, MAT2A, CENPF, AP1B1, CALD1, PPP1R10, UGP2, NAMPT, KIF5B, PABPN1, ZC3H14, ARPC1B, PPIL2, DHX40, LARP4, PSME3IP1, UBAP2L, STRAP, EEF1D, ISY1, BCLAF1, RRM2B, DDX39B, PFKL, DHX16, ZNF609, TRA2A, DAZAP1, PSMD12, ACIN1, GTF3C3, DIDO1, PRDX2, MACF1, CPSF2, SMARCA2, SMU1, CPSF6, ARID1B, PRP4K, CSTF2, DDX42, DHX9, CANX, FKBP4, DPF2, CCDC6, HNRNPL, NUDT21, PRKAR2A, PPIB, PSMC2, YWHAE, RBBP4, UFD1, DDX17, PCBP1, SNRNP40, MAGOHB, SNRNP70, RBX1, SF3B4, PSME4, PRMT1, EIF5, AURKA, SNRNP200, COPS2, RPL18A, DEK, PPIL1, RANGAP1, TRA2B, RBM26, RBM17, PAF1, ETV6, XPO5, EP300, SMARCB1, SUPT5H, HCFC1, PRPF8, PHF5A, BRAT1, ANXA5, SAP18, GCLM, CLTA, RBM8A, KPNA2, CSTF3, NANS, WDR82, CDC5L, TXLNA, CSE1L, HNRNPD, MED21, SYMPK, HSPA4, CARM1, GPS1, RNF40, SON, PHPT1, TPX2, NXF1, PRPF6, NCBP2, PRIM1, POLR2C, METAP1, PIN1, PSMD1, GOLGB1, SUB1, RNMT, SRSF3, HNRNPAB, TXNL1, PHF3, PRPF3, MBNL1, API5, ZC3H4, RCN2, LARP7, PRPF38A, CSTF1, SUPT6H, CYRIB, LUC7L2, SRRM1, MPST, FUS, RPL22, SNRPE, MED15, VPS35, TXNRD1, COIL, SF1, PSME3, SF3B2, PAFAH1B3, MNAT1, PSMA3, CAPRIN1, NIBAN2, SAP30BP, RBM27, TNPO1, CDC40, ALYREF, SRRM2, TLE3, RBM15, PRPF31, ITGAM, IK, U2AF2, SNRPD2, WBP11, HNRNPH2, ILF3, NONO, POLA1, HAT1, ANLN, NASP, GPKOW, SRRT, PLRG1, FIP1L1, TOMM70, MRE11, RPRD1B, SAE1, SRSF6, MORC2, HNRNPR, SMCHD1, PSMA1, SMARCE1, ZNF326, RBM25, MTHFD1, CWC27, SART1, YLPM1, PSMB4, CDK11A, CAVIN1, CT45A3, KDM3B, FKBP3, RBM10, CPSF1, CCAR1, EPM2AIP1, VCP, PRPF19, ZCCHC8, TPM1, XAB2, SKIC8, DDX23, HNRNPK, SNRPA, TCERG1, BUD23, HNRNPUL1, RPA1, RBMX, SRSF4, GNPDA1, POLR3B, BCAS2, UBA1, GTF3C4, FABP5, FXR1, HNRNPDL, POLR2G, PSMD14, ERH, RBM39, TOM1, DHX38, PRRC2A, SNW1, LSM2, UPF1, AQR, CKAP5, ACTG1, HNRNPC, CHMP5, POLR2A, POLR2B, NSFL1C, SNRPD1, NACC1, SF3B6, ZRANB2, SIN3A, HNRNPU, POLDIP3, SRSF7, EYA3, SUGP2, TOMM34, ZFR, IRF2BP1, A1CF, ELAVL1, SYNCRIP, NUDC, EIF2S1, PSMC6, NOSIP, SF3A3, SMNDC1, PPM1G, EFTUD2, DDX3X, MFAP1, EWSR1, ZC3H11A, RNF20, CHERP, STAT1, CRNKL1, PUF60, LSM3, SF3A1, RNPS1, SF3B3, SNRPD3, SF3B1, PSMC4, PSME2, SMARCD2, SLC4A1AP, BAG2, NBN, DDX41, PRPF4, ATP6V1E1, HNRNPH1, PPHLN1, GMPS, SMARCC1, DCTN2, NELFE, SSB, OGT, SNRPA1, PSMD13, EIF4A3, THOC2, MPHOSPH8, RBM14, DNAJB11, USP7, LTA4H, NDUFA9, HSPH1, RPS12, NUP88, FUBP1, SFPQ, TAF15, VIRMA, ALDOC, STRN, DNAJC8, SRSF5, TUBB3, PPIG, CDK12, PPP1R8, ST13, TLK2, PRPF40A, ATXN10, RBBP7, HSP90AA1, DDX46, DST, ROCK2, RTF2, PSMC3, SNRPF, AHNAK, QKI, PFDN4, RPS6, EIF4G2, RSF1, RAB14, COLGALT1, TFIP11, U2AF1, CTNNBL1, ARID1A, TFG, THOC6, ZMYND8, PLAA, NELFB, CTCF, KHSRP, CDK6, PTBP1, CMPK1, NCBP1, DNAJC9, MLF2, KIF11, HNRNPM, CPSF3, PCBP2, CPSF7, ZNF281, PCNP, POLR2D, TCEA1, PPIL4, RAD50, PRDX6, XTBD1, POLD3, AAK1, HNRNPF, ANXA11, SRM, HEXIM1, SRSF1, DDX5, SMARCD1, SRSF2
Column: pwae057_suppl_supplementary_table_s1.xlsx-Sheet1-Gene_name_of_nuclear_speckle_components_from_recent_literatures

Genes (254): YTHDC1, HNRNPF, FYTTD1, HNRNPH3, UBB, FGFR3, SAFB, H4C15, H2AC12, ENO3, ENO1, H2AC25, KRT2, HNRNPU, PPIA, U2AF2, HNRNPK, HNRNPA1, FUBP3, LMNA, MIF, SRSF10, LUC7L3, MT1E, H3C2, H2BC26, H2AZ1, SRSF6, RBMXL1, FGFR2, EEFSEC, H4C3, TASOR2, NUCLEOLIN, SRRT, H2AC6, H2AZ2, HNRNPCL2, MT2A, ALB, PARP1, TALDO1, H3C4, H2AX, RBM23, WTAP, HNRNPA3, DDX39B, CBX3, HNRNPA2B1, HSPA1A, ZC3H13, RBMXL2, DNAJC14, ABCF2, H2BC5, API5, TRPV5, H2AC21, RPS4Y2, H2AC4, UBC, CPSF6, HNRNPAB, ZC3H18, MT1G, DDX17, SRSF7, HSPA1B, HNRNPH2, VIRMA, RBMX2, SPEN, SRRM1, H3-3A, H2BC14, H2BC11, H2AJ, H3C13, H2AC1, H3-3B, SLC38A7, H1-10, CNBP, RPL22, H2BC1, EIF4A3, BCLAF1, HNRNPCL3, NONO, RBM14-RBM4, H2AC7, HSPA6, BLK, EIF4A2, H2BC18, OLFML2A, S100A6, H2BC15, SRSF4, H3C7, DDX23, YES1, SNRPA, SP100, H2BC3, NSRP1, H3-4, RBM39, RPS4X, VPS13A, H2AC19, MT1M, FGR, CDK20, ZC3H11A, RSRC1, H2BC17, PURB, FGFR1, H4C9, SUB1, RBM3, HCK, HSPA8, SRSF9, HNRNPC, FIP1L1, RPS27A, PRDX1, H4C8, RBMXL3, NPM1, ARGLU1, RBM14, H1-3, H3-7, DHX9, THRAP3, HSPA1L, RBM15B, SNRNP70, SFPQ, SRSF2, H4C5, ALYREF, RNF40, TBX18, DDX21, MAK, POLDIP3, HSPA2, DDX1, ZNF638, ADGB, CTCFL, SRSF1, H1-4, ENO2, PRORP, DDX46, S100A11, H2AC20, H2BC12, PCBP1, KRT1, SRP14, SRSF8, H4C4, NCOA5, HNRNPA1L2, H2BC13, LYN, SRSF12, SNRPE, RBM15, SAP18, DDX42, NUDT21, HNRNPA0, H2AC11, DDX3Y, KHSRP, CHTOP, UBA52, H3-5, SARNP, FUS, H2AC15, HNRNPDL, CLK1, SRSF3, TXN, HNRNPH1, LUC7L2, TARDBP, RBMX, HMGB1, CIRBP, PTBP3, RBM12B, FYN, CPSF7, DDX39A, H2BC9, EIF4A1, RAN, LCK, PRPF38B, SAFB2, FGFR4, DDX3X, TRA2A, TAF15, LUC7L, POU2F2, KHDRBS1, HSPA5, DDX5, TKT, H4C14, HNRNPM, TRIP10, HNRNPCL1, APEX1, CASC3, MT1X, CILK1, TTN, ABCB5, PPIG, TOP1, H1-2, PPIAL4C, TRA2B, EDARADD, S100A4, FMC1-LUC7L2, PPHLN1, SRSF5, FUBP1, H2BC21, PTBP1, PFN1, CFL1, PRP4K, ACIN1, RNF20, H2BC12L, ZC3H11B, H3C11, HNRNPL, TASOR, SNRNP27
Column: pwae057_suppl_supplementary_table_s1.xlsx-Sheet1-Gene_name_of_nucelar_stress_body_components_from_recent_literatures

Genes (70): NOSIP, THOC2, SRSF3, PPP1R8, UPF1, LSM3, HNRNPR, LARP4, HNRNPF, YLPM1, ALYREF, CAPRIN1, NUDT21, FUS, FXR1, TRA2B, SRSF5, ILF3, LSM2, FUBP1, HNRNPUL1, VCP, AQR, HNRNPDL, SNRNP200, EIF4A3, DHX9, SRSF9, HNRNPAB, TAF15, NELFE, DDX17, KPNA2, PSPC1, SUGP2, DDX3X, CCAR1, ZFR, PCBP2, PRMT1, RBM15, RBM25, UBAP2L, PRRC2A, EWSR1, DAZAP1, ANXA11, QKI, PTBP1, TNPO1, SRSF1, HNRNPH1, EIF3G, SRSF7, ZC3H11A, RBM14, RBM17, HNRNPK, RPS6, SFPQ, NONO, MBNL1, EIF4G2, KHSRP, STRAP, HNRNPL, PCBP1, SF1, SYNCRIP, RBMX
Column: pwae057_suppl_supplementary_table_s1.xlsx-Sheet1-Gene_name_of_overlapping_components_of_stress_granule_and_nucelar_speckle

Genes (56): TAF15, HNRNPAB, HNRNPA0, HNRNPH1, HNRNPK, SRSF3, KHDRBS1, DDX1, EIF4A2, HNRNPDL, TARDBP, TXN, TRA2B, RAN, SAFB2, HNRNPA3, SRSF1, FUS, RBM15, KHSRP, FUBP3, HNRNPL, HNRNPA2B1, HNRNPU, DDX21, DHX9, SRP14, NPM1, EIF4A3, CASC3, EIF4A1, SFPQ, RBM3, NONO, FUBP1, RBMX, HNRNPM, PURB, DDX3Y, HNRNPA1, HNRNPF, NUDT21, ZC3H11A, HNRNPC, SRSF7, SRSF5, CIRBP, PTBP3, PCBP1, PFN1, SRSF9, RBM14, PTBP1, DDX3X, ALYREF, DDX17
Column: pwae057_suppl_supplementary_table_s1.xlsx-Sheet1-Gene_name_of_overlapping_components_of_stress_granule_and_nuclear_stress_body

Paper: PMC12187199
